Paper: PMC5638588
Gene lists read by software from the paper's tables and supplementary files (Rummagene). Names were converted to human gene symbols, whatever the organism studied; row order is not kept.

Column: 2854.nxml--Gene; 2854.nxml--Experiment
Caption: clones being tested in all assays (Figure 1G; see also the later discussion of **Table 4**)  Summary of clones screened and analyzedSEC61BFBLACTBTJP1PXNLMNB1TOMM20DSPTUBA1BMYH10Total
Genes (10): PXN, SEC61B, TJP1, LMNB1, FBL, ACTB, DSP, TUBA1B, MYH10, TOMM20

Column: 2854.nxml--Unnamed_0
Caption: clones being tested in all assays (Figure 1G; see also the later discussion of **Table 4**)  Summary of clones screened and analyzedSEC61BFBLACTBTJP1PXNLMNB1TOMM20DSPTUBA1BMYH10Total
Genes (9): TJP1, LMNB1, TUBA1B, TOMM20, SEC61B, DSP, FBL, PXN, MYH10
